Gene lists read by software from the paper's tables and supplementary files (Rummagene). Names were converted to human gene symbols, whatever the organism studied; row order is not kept.

Genes (407): AADAC, ABCA12, ABHD4, ACSM3, ACTA2, ADGRE2, ADM, ADRB2, AMDHD1, AMER1, AMMECR1L, ANKEF1, ANKRA2, AOC2, AP1G2, APBB3, APOBEC3C, AREG, ARMCX6, ARRDC4, ATF3, ATF4, ATF7IP2, ATG12, ATG13, ATG14, ATPAF2, ATXN3, AVIL, BAK1, BHLHE40, BRF2, BTG1, BTG2, C15orf61, C1orf162, C21orf91, C2orf66, C3orf49, C3orf52, CALCOCO1, CAPN3, CASP10, CCDC186, CCN1, CCNB1IP1, CCNL1, CCNT1, CD274, CD83, CDK11B, CDKN1A, CDKN2AIP, CDPF1, CEACAM1, CEBPB, CFB, CHAC1, CHD2, CILK1, CITED2, CKMT1A, CLP1, COX6C, CRYAB, CTC1, CTRL, CTSK, CXCL16, CYP51A1, DAXX, DCUN1D3, DDIT3, DDR2, DHRS1, DKK1, DNAH14, DNAI3, DNAJC18, DNHD1, DRAM1, DSC2, DUSP10, DUSP6, EDA2R, EDN1, EEF1A1, EFNA1, EFNA3, EGR1, EID2B, EID3, EIF4A2, EPM2AIP1, ERO1B, ERV3-1, EVI2B, F11R, F2R, F2RL1, FABP6, FAM171B, FAM185A, FAM53C, FAM90A1, FAS, FBXW10, FBXW10B, FBXW7, FCHSD1, FDXR, FHL2, FLACC1, FOS, FOSB, FOXD4L6, FOXJ3, FOXO3B, FST, GABARAPL1, GADD45A, GCC1, GCNA, GDF15, GEM, GID4, GOLGA6B, GPR146, GPR21, GPR63, GSTT1, H2BC18, H3C13, H4C14, HAL, HBEGF, HBP1, HDHD3, HERPUD1, HES1, HEY2, HINFP, HLA-F, HNRNPA1, HOXB9, HOXC13, HRH4, HSPB8, IDS, IER2, IER3, IFI30, IFIT5, IL1B, INPP5D, IP6K2, IRF1, ITGB1BP2, JUNB, KIAA1586, KPNA5, LACC1, LCAT, LCE1B, LCE1C, LCE1F, LCN1, LCT, LGMN, LMBR1L, LPAR6, LRIG2, LRP10, LRRC37A2, LRTM3, LSMEM1, LY6G5B, LYG1, MATN1, MBD3L2, MDM2, MERTK, MID1IP1, MIS12, MUC19, MXD1, MYPN, NABP1, NAT9, NECTIN4, NEU3, NFKBIA, NFKBIZ, NIPAL1, NOCT, NOL3, NPIPB3, NPTX1, NR1D1, NR4A2, NRARP, NUPR1, OR12D3, OR2AE1, OR2K2, ORAI3, OS9, OSGIN2, OTUD1, OTUD7B, OVGP1, PABIR3, PANK2, PAPOLG, PARM1, PARP16, PARP3, PDE4DIP, PDK2, PDP2, PDPK1, PDPR, PDRG1, PGA4, PHC1, PI4K2A, PIAS3, PIM2, PINK1, PLAC8L1, PLAUR, PLCXD1, PLCXD2, PLK3, PLPPR2, PMAIP1, PNPLA8, PNRC1, POLR1G, POPDC1, POPDC2, PORCN, POTEE, PPM1D, PPP1R15A, PRAF2, PRDM1, PRKAB1, PRKAB2, PRY, PSTPIP2, PTCHD4, PXYLP1, PYHIN1, RAB5B, RASL11B, RBM11, RBM22, RBM24, RBM4, RCBTB1, RCBTB2, RFX5, RGS16, RHEBL1, RIMBP3, RING1, RNF103, RNF19B, RPL13, RPL27A, RPL32, RPP21, RPS27L, RPS3A, RPS9, RRM2B, RTL5, RUSC2, SAT1, SCPEP1, SEC11C, SELPLG, SENP8, SERPINE1, SERTAD1, SESN1, SESN2, SGCE, SGTB, SIPA1L2, SKP1, SLAMF7, SLC10A5, SLC25A38, SLC29A3, SLC30A1, SLC49A4, SLC71A2, SLFN5, SMG5, SPANXC, SPATA31G1, SPRYD4, SRGAP1, SSX1, STARD5, STAT2, STX17, SULF2, TAF7, TAF8, TAS2R3, TAS2R4, TAS2R5, TBC1D22B, TBC1D3, TEP1, TIGAR, TIMM8A, TJAP1, TMEM106A, TMEM68, TNFAIP3, TNFRSF10D, TOE1, TP53INP1, TPTE2, TRA2A, TRANK1, TRIAP1, TRIB1, TRIM22, TRIM32, TRIM52, TRIM68, TSPAN12, TSPYL2, TUBG2, TUFT1, TXNIP, UBD, UBLCP1, UCP2, UFM1, ULBP1, ULBP3, USP27X, USP29, USP50, VCAN, WDR19, YJU2B, YOD1, YPEL2, YPEL3, YPEL5, ZBED5, ZBTB33, ZFAND2A, ZFAND4, ZFP36L1, ZFP36L2, ZFP69B, ZFYVE1, ZNF134, ZNF165, ZNF175, ZNF177, ZNF189, ZNF286A, ZNF296, ZNF345, ZNF350, ZNF37A, ZNF385A, ZNF391, ZNF426, ZNF436, ZNF468, ZNF473, ZNF484, ZNF487, ZNF543, ZNF549, ZNF550, ZNF567, ZNF583, ZNF596, ZNF614, ZNF626, ZNF627, ZNF641, ZNF75A, ZNF770, ZNF778, ZNF79, ZNF805, ZNF845, ZNF850, ZNFX1, ZNG1A, ZSCAN21, ZSCAN32, ZSWIM1, ZSWIM8, ZXDB
Column: 41419_2017_80_MOESM8_ESM.xlsx-Foglio1-Unnamed_1
Caption: upregulated ≥1.5 fold by gene arrays upon miR-663 depletion (Fig. 4a, b and Tables **S2**)  Table S2

Genes (23): BTG2, CDKN1A, CEBPB, CILK1, CITED2, FAM90A1, FOSB, JUNB, LCN1, NOL3, NPTX1, PDPK1, PDRG1, PLCXD1, PORCN, RPL27A, RTL5, TAF8, TBC1D22B, TP53INP1, YPEL3, ZNF345, ZNF543
Column: 41419_2017_80_MOESM8_ESM.xlsx-Foglio1-Unnamed_3
Caption: upregulated ≥1.5 fold by gene arrays upon miR-663 depletion (Fig. 4a, b and Tables **S2**)  Table S2

Genes (1581): A4GALT, AAK1, AATF, ABCD1, ABHD17A, ABL1, ABLIM1, ABLIM3, ABO, ABR, ACAN, ACAP1, ACAP2, ACHE, ACO2, ACSF3, ACSL3, ACTC1, ACTN1, ACTR10, ADAM11, ADAM8, ADAMTS14, ADAMTS17, ADAMTSL2, ADAMTSL4, ADAP1, ADAR, ADCY1, ADCY9, ADGRA1, ADGRA2, ADGRL1, ADIRF, ADISSP, ADORA1, AGAP2, AGAP3, AGFG1, AGO1, AGPAT3, AGRN, AHRR, AIF1L, AK1, AK3, AKAP11, AKAP13, AKAP3, AKIP1, AKT1S1, ALAD, ALDOB, ALPG, AMER2, AMN, AMOTL1, AMPD2, ANAPC16, ANAPC2, ANK1, ANKRD13B, ANKRD23, ANKRD52, ANKS4B, ANPEP, AP2A2, APC2, APLNR, APOE, APOOL, APP, AQP10, ARAF, ARC, ARF1, ARFGAP1, ARFGAP2, ARHGAP1, ARHGAP11A, ARHGAP35, ARHGAP6, ARHGDIA, ARHGEF18, ARID3A, ARID3B, ARK2C, ARL4C, ARL8A, ARRB2, ARTN, ASB13, ASB16, ASB6, ASCL2, ASCL4, ASH1L, ASIC2, ASPNAT, ATAT1, ATP2B3, ATP5F1D, ATP6V0A1, ATP6V0C, ATP6V0E2, ATP8B2, ATP9A, AZU1, B3GALT4, B3GNT6, B4GALT5, BAD, BAHCC1, BARHL1, BBC3, BBS5, BCAN, BCL2L13, BCL2L15, BCL9L, BCORL1, BEGAIN, BEND3, BEST4, BET1L, BICDL2, BICRA, BICRAL, BLCAP, BLK, BRD2, BRF1, BRSK2, BTBD3, BTBD9, BTG2, C10orf90, C10orf95, C14orf119, C14orf180, C19orf12, C1QL1, C1QL4, C1QTNF6, C1QTNF8, C1orf115, C20orf144, C3orf70, C6orf89, C7, CA5B, CABLES1, CABP1, CACFD1, CACNA1D, CACNA1E, CACNA1H, CACNA1I, CACNA2D2, CACNG7, CACTIN, CALB2, CALCOCO2, CALHM1, CALML3, CALML4, CALML5, CALN1, CALR, CALY, CAMK2G, CAMK2N2, CAMKMT, CAPN15, CAPS, CARD19, CARM1, CASKIN2, CASP2, CASP8, CASZ1, CBARP, CBFA2T2, CBFA2T3, CBL, CBS, CBX4, CC2D1A, CCDC106, CCDC120, CCDC122, CCDC124, CCDC127, CCDC144A, CCDC149, CCDC183, CCDC57, CCDC9B, CCL22, CCND1, CCPG1, CCR1, CCR7, CCT6A, CD180, CD1A, CD209, CD27, CD37, CD40LG, CD5L, CD79A, CD8A, CD93, CD99L2, CDAN1, CDC123, CDC14B, CDC42BPB, CDC42EP1, CDC42EP4, CDCA4, CDHR1, CDIN1, CDIP1, CDK16, CDK18, CDK5R1, CDK5R2, CDK6, CDKN1A, CDKN2A, CDX1, CEBPA, CEBPB, CELSR1, CENPN, CENPO, CEP104, CEP170B, CEP63, CERS2, CERS4, CGGBP1, CHLSN, CHMP1A, CHRNA4, CHRNB2, CHST15, CIAO1, CIAO3, CIB2, CILK1, CITED2, CKM, CLCN6, CLCN7, CLDN15, CLDN6, CLDN9, CLEC11A, CLEC2L, CLSTN1, CMIP, CMTM3, CMTM5, CNGB1, CNIH2, CNN2, CNNM4, CNOT12, CNOT6L, CNP, CNTF, CNTNAP2, COL11A2, COL4A3, COL5A1, COL8A2, CORO2B, CORO6, COTL1, CPLX1, CPLX2, CPM, CPNE5, CPTP, CPZ, CRABP2, CRAT, CRB2, CREB3L3, CRISP1, CRISPLD2, CRTC1, CSDC2, CSK, CSMD2, CSNK1E, CSNK1G2, CSNK2A1, CST7, CST9, CTBP1, CTDP1, CTDSP1, CTF1, CTIF, CTTN, CX3CL1, CYB561, CYB561A3, CYBA, CYBC1, CYCS, CYP2B6, CYP2W1, CYP3A43, CYP46A1, CYP4F22, CYP8B1, CYS1, CYTH1, CYTH2, DACT2, DAGLA, DAGLB, DAND5, DAPK2, DAZAP2, DBH, DBN1, DBNDD1, DBR1, DCUN1D2, DDA1, DDN, DDR1, DEF8, DENND1A, DENND4B, DENND5A, DENND6B, DENR, DEUP1, DGKD, DGKI, DGKQ, DGKZ, DHTKD1, DHX37, DIS3, DIS3L2, DISC1, DISP3, DLC1, DLG4, DLGAP2, DLGAP4, DLX2, DMWD, DNAAF3, DNAJB13, DNM1, DOC2B, DOK7, DOT1L, DPF1, DPP6, DPP9, DPPA4, DPYSL4, DPYSL5, DRG2, DTNB, DTX3, DUSP14, DUSP8, EEF1A2, EEPD1, EFHD2, EFNA5, EHMT1, EIF1AD, ELAVL3, ELF4, ELFN2, ELN, ELOA, ELOVL7, ELP5, EMC10, EML3, EMP3, EMX1, EN1, ENPP1, ENTPD2, EPB41L1, EPB41L4A, EPHA2, EPHB2, EPHB3, EPHB4, EPHX1, EPN3, EPO, ERC1, ERLIN2, ESPN, ESPNL, ESR1, ETV6, EVC, EVI5L, EXOC4, EXTL1, EXTL3, EZR, FA2H, FAAP20, FADD, FAIM2, FAM131B, FAM167B, FAM168B, FAM193A, FAM199X, FAM20B, FAM43A, FAM43B, FAM53B, FAM78A, FAM81A, FAM90A1, FASN, FBLIM1, FBXL16, FBXL18, FBXO21, FBXW5, FBXW8, FECH, FGD3, FGD5, FGF1, FGF18, FGFRL1, FHIT, FHL3, FIGNL2, FIZ1, FKBP15, FKBP8, FKBP9, FLCN, FLNA, FLRT1, FLT1, FLT4, FLYWCH1, FNBP1, FOSB, FOXD2, FOXI2, FOXK1, FOXK2, FOXL2, FOXN4, FOXP4, FOXRED2, FPGS, FRMD1, FSCN1, FSTL4, FUT1, FXYD6, FYTTD1, FZD8, FZR1, G6PC1, G6PD, GAB2, GAL3ST3, GALNT17, GALNT2, GAS1, GAS7, GATAD2A, GATAD2B, GATB, GATD1, GDAP1L1, GFRAL, GGA3, GHDC, GID4, GIGYF1, GIGYF2, GIPC1, GJA3, GJD3, GLB1L2, GLI3, GLIS1, GLO1, GLT1D1, GLYR1, GMDS, GMEB2, GMIP, GNAI2, GNB1, GNG4, GNG7, GNL3L, GOLGA3, GOSR1, GP1BB, GP5, GPC1, GPD1, GPER1, GPR107, GPR37L1, GPR83, GPRC5B, GPSM3, GPX4, GRAMD4, GRAP, GRB2, GREM2, GRHL2, GRIN1, GRIN2D, GRINA, GRK2, GRK6, GRM4, GSK3A, GTF3C1, GUCD1, GUF1, GYS1, H2AX, H6PD, HAND2, HAPLN3, HCFC1, HCN2, HCST, HDAC10, HDAC4, HDLBP, HELZ2, HES2, HEYL, HIC2, HIF1AN, HIF3A, HIPK2, HMGA1, HMX1, HNF4A, HNRNPUL1, HOMER2, HOXA6, HOXB6, HOXB8, HOXC10, HOXC11, HOXC6, HPCA, HPD, HR, HRH3, HSD17B13, HSPA12B, HSPB1, HSPB7, HSPG2, HTRA3, HTT, HUS1, HUWE1, IER5L, IFI35, IFNLR1, IGDCC3, IGF1R, IGF2, IGF2BP2, IGFBP2, IGFBP5, IGFBP6, IGHMBP2, IKZF1, IL11, IL17RD, IL17REL, IL2RB, IL32, IL34, IL4R, ILF3, ILK, ILRUN, ING5, INO80E, INPPL1, INSM1, INTS15, IPO9, IQCE, IQSEC2, IRAK2, IRF4, IRGC, ISL2, ISLR2, ITGA11, ITGA3, ITGB4, ITPKB, JADE2, JOSD2, JUNB, JUND, JUP, KANK2, KAT5, KATNIP, KCNAB2, KCNAB3, KCNC1, KCNC3, KCNJ11, KCNJ15, KCNMA1, KCNN1, KCTD12, KCTD19, KCTD2, KDM1B, KDM2A, KDM6B, KHDC3L, KHSRP, KIAA0513, KIAA0930, KIAA1549, KIF13B, KIF21B, KIF3A, KIFC2, KIFC3, KLC2, KLF10, KLF13, KLF15, KLF16, KLF2, KLHL25, KLHL30, KLHL6, KLK15, KLK9, KMT5A, KREMEN1, KRT6C, KRT71, KY, L3MBTL2, LAD1, LAMB3, LATS1, LBH, LCN1, LDAF1, LDLRAP1, LDOC1, LEMD2, LGI2, LHFPL4, LHPP, LHX3, LHX5, LIME1, LIMS2, LIN28A, LINGO1, LLGL1, LLGL2, LMF1, LMNA, LMTK1, LMTK3, LMX1B, LNPK, LPCAT1, LPIN1, LPIN2, LPIN3, LRATD1, LRCH4, LRP1, LRRC14, LRRC25, LRRC27, LRRC3, LRRC4B, LRRC8A, LRRK1, LRTM2, LSP1, LTBP4, LYPD2, LYZ, LZTS1, M1AP, MACF1, MACROD1, MACROH2A2, MAD1L1, MAD2L2, MAF, MAFB, MAFF, MAFK, MALL, MAMDC4, MAP1LC3A, MAP2K2, MAP2K3, MAP2K7, MAP3K10, MAP4K2, MAP6, MAPK13, MAPK15, MAPK1IP1L, MAPK3, MAPK8IP1, MAPK8IP3, MAPKBP1, MAPT, MARCHF6, MAU2, MBD6, MBOAT1, MCAT, MCC, MCF2L2, MCOLN1, MDGA1, MED15, MEF2D, MEFV, MEN1, MESD, METTL16, MFSD12, MFSD2A, MGAT1, MGAT4B, MGAT5B, MGLL, MGRN1, MIA2, MIB2, MIDEAS, MIDN, MIER1, MIER2, MIGA2, MINDY1, MINK1, MIS18A, MKI67, MKNK2, MLLT1, MLLT6, MMAB, MMP15, MMP24, MMP25, MMRN1, MMS22L, MN1, MNT, MPHOSPH8, MPRIP, MPST, MPZ, MRAS, MRM1, MROH6, MRPS26, MRTFA, MS4A15, MSI2, MSLN, MSMO1, MSRA, MSX2, MTA1, MTG2, MTHFSD, MTMR10, MTR, MTRF1L, MTSS2, MUC13, MUC20, MVB12A, MVB12B, MVD, MVK, MX2, MXD4, MYADM, MYBPHL, MYH14, MYL9, MYLK2, MYO10, MYO1D, MYO1F, MYO1G, MYO3A, MYOD1, MYORG, MYT1L, N4BP1, N4BP3, NAA40, NACC1, NANOG, NANOS1, NANOS2, NAPRT, NAV1, NAV2, NBEAL2, NCDN, NCF1, NCKAP5L, NCLN, NCS1, NECTIN1, NEUROD2, NF2, NFAM1, NFASC, NFIC, NFIX, NFKBIL1, NGB, NGFR, NHSL3, NKIRAS2, NKX2-1, NKX3-2, NLE1, NLRC3, NLRP8, NOL10, NOL3, NONO, NPAS4, NPHP4, NPLOC4, NPTX1, NPTX2, NPW, NR4A1, NR5A1, NRARP, NRG2, NRGN, NRROS, NRTN, NRXN3, NSFL1C, NSUN7, NT5C3B, NTNG2, NUAK2, NUB1, NUDCD3, NUDT19, NUDT8, NUFIP2, NUTM2D, NUTM2G, NXF1, NXN, NXPH4, NYAP1, OLFM1, OLFM2, OLIG1, OR2C3, OSBP2, OSBPL7, OSR1, OTOF, OTOS, OTP, OTUB1, OTUD6A, OTX1, OVOL1, P2RY11, P4HTM, PABPC1L2A, PABPC1L2B, PACS2, PACSIN1, PACSIN2, PADI1, PAFAH1B1, PAK2, PAK4, PAK6, PALM, PANX2, PAQR5, PARP10, PASD1, PAX2, PAXX, PBX1, PBX2, PCDH19, PCDHA1, PCDHA10, PCDHA11, PCDHA12, PCDHA13, PCDHA2, PCDHA3, PCDHA4, PCDHA5, PCDHA6, PCDHA7, PCDHA8, PCDHAC1, PCDHAC2, PCDHB11, PCGF3, PCIF1, PCSK1N, PCSK4, PDCD1, PDCD11, PDE4A, PDE4C, PDGFRA, PDIA2, PDLIM2, PDPK1, PDRG1, PDXK, PDXP, PDZD4, PEAK3, PEX26, PFAS, PFKFB3, PGAP1, PGAP3, PGAP6, PGBD5, PGBDF, PGPEP1, PGS1, PHB2, PHF12, PHF21B, PHLDB3, PHOX2B, PHPT1, PHYHIP, PI4K2A, PIGA, PIK3C2B, PIK3CD, PIK3R2, PIM3, PIN1, PIP4K2B, PIP5K1C, PITPNB, PITPNM2, PITX1, PITX3, PLA2G6, PLAGL2, PLCXD1, PLD4, PLEKHA2, PLEKHG1, PLEKHG2, PLEKHG4B, PLEKHG5, PLEKHN1, PLEKHO2, PLIN4, PLOD3, PLPP2, PLSCR3, PLXNA4, PLXND1, PNCK, PNKP, PNMA8B, PNPLA2, POFUT2, POGLUT3, POLM, POLN, POLR2E, PORCN, POU2F2, POU3F1, PPARA, PPDPF, PPFIA3, PPID, PPIL2, PPM1E, PPM1H, PPP1R12C, PPP1R16B, PPP1R27, PPP2R5C, PPP4C, PPP5C, PRAP1, PRDM12, PRDM15, PRDM16, PRDM8, PRELID3A, PRELP, PRICKLE3, PRKAR1B, PRKCD, PRKCG, PRKDC, PRODH, PROP1, PRR12, PRR5, PRRC2B, PRRG2, PRRT1, PRSS22, PRSS33, PRX, PRXL2B, PSD4, PSPH, PTAR1, PTBP1, PTBP3, PTCD1, PTGDR2, PTGDS, PTGIS, PTPN1, PTPN18, PTPN9, PTPRF, PURB, PWWP2A, PXDC1, PXMP4, PYDC1, PYY, QTRT2, RAB35, RAB36, RAB3A, RAB43, RAB5C, RAB8A, RABEP2, RAC3, RAD51B, RANBP3, RAP1GAP2, RAPGEF5, RAPGEFL1, RASA3, RASD1, RASD2, RASGEF1C, RASL10B, RASL12, RASSF2, RAX, RAX2, RBBP8NL, RBCK1, RBM5, RBPMS2, RCC2, RCOR2, REEP2, REG4, RELL2, RELT, REM1, REM2, RER1, RFLNB, RFNG, RFT1, RFX1, RFX2, RGMA, RGS19, RGS5, RGS6, RHBDD1, RHOB, RILPL1, RIMS3, RIN3, RIPK1, RMND5A, RNF169, RNF208, RNF216, RNF44, RNMT, RNPEPL1, ROR2, RORC, RPH3AL, RPL27A, RPL28, RPL29, RPP25, RPS6KA2, RPS6KB2, RRP15, RRP1B, RS1, RTBDN, RTL5, RTN4R, RUNX3, RXRA, RXRB, RYR2, S100A16, S100B, S1PR2, SACK1H, SALL1, SAP18, SASH3, SBF1, SBK1, SC5D, SCAMP4, SCARF2, SCD, SCGB3A1, SCML4, SCN1B, SCRT1, SDF4, SDHAF2, SEC13, SEC14L2, SEMA3F, SEMA6A, SEPTIN1, SEPTIN5, SEPTIN9, SERINC2, SERPINB9, SERTAD2, SETD4, SEZ6, SEZ6L2, SFN, SFR1, SFRP5, SFXN1, SGCD, SGPL1, SGTA, SH2D1B, SH2D5, SH3BP2, SH3BP4, SH3BP5L, SH3GL1, SH3PXD2A, SH3PXD2B, SH3TC2, SHANK2, SHANK3, SHOX, SHPK, SIGLEC12, SIGLEC7, SIGLEC8, SIK2, SIM2, SIN3B, SINHCAF, SIX2, SKA2, SKI, SLC11A1, SLC12A5, SLC12A6, SLC12A7, SLC16A3, SLC17A7, SLC17A9, SLC1A2, SLC1A7, SLC22A12, SLC22A13, SLC25A1, SLC25A22, SLC25A29, SLC25A35, SLC25A42, SLC25A44, SLC25A45, SLC25A47, SLC26A1, SLC27A1, SLC29A4, SLC2A3, SLC2A4RG, SLC2A6, SLC32A1, SLC34A2, SLC35E1, SLC39A13, SLC39A3, SLC43A2, SLC52A3, SLC5A6, SLC6A1, SLC6A14, SLC6A18, SLC6A6, SLC6A8, SLC75A1, SLC7A1, SLC7A4, SLC7A5, SLC7A8, SLC8A3, SLC8B1, SLC9A8, SLITRK1, SLITRK5, SLU7, SLX4, SMAD3, SMAD4, SMCR8, SMG7, SMURF1, SNAI3, SNAPC2, SNCB, SNPH, SNRNP200, SNRNP48, SOBP, SOCS3, SOCS6, SOHLH2, SORBS3, SORCS3, SOST, SOX1, SOX10, SOX11, SOX12, SOX13, SP2, SPAG7, SPATA33, SPECC1L, SPEF1, SPI1, SPOCK2, SPPL2B, SPRED2, SPRN, SPRY4, SPRYD7, SPSB3, SPTBN2, SPTBN4, SRC, SRCIN1, SRRM4, SS18, SS18L1, SSBP4, SSH3, SSTR1, ST14, ST3GAL2, ST6GAL1, ST8SIA2, STAC2, STAM, STARD8, STAT3, STC2, STEAP3, STIMATE, STK11, STK33, STK35, STMN3, STPG1, STUM, STX16, STX18, STX1A, STXBP1, SUFU, SUN2, SUSD4, SUSD6, SYNDIG1L, SYNGAP1, SYNGR1, SYNGR2, SYT15, SYT7, SYVN1, SZRD1, TACC3, TAF1C, TAF8, TAFA5, TAMALIN, TAOK2, TAPBP, TATDN2, TBC1D14, TBC1D17, TBC1D22B, TBC1D24, TBCCD1, TBL1X, TBR1, TBX1, TBX10, TBX15, TBX2, TBX21, TBX3, TCF20, TEAD1, TECPR2, TEF, TEKTL1, TERF2, TET3, TFAP2A, TFAP2B, TFE3, TGFB1, TGFB1I1, TGIF2, TGM3, THEM5, THSD4, THTPA, TIAM1, TIMM10B, TIMM13, TIMP2, TINAGL1, TIPE1, TLK2, TLN1, TLX2, TLX3, TM2D2, TMBIM1, TMBIM6, TMCC3, TMCO6, TMEM121B, TMEM132A, TMEM132B, TMEM143, TMEM154, TMEM179, TMEM184A, TMEM184B, TMEM222, TMEM259, TMEM268, TMEM63C, TMPRSS3, TMUB1, TNFRSF10B, TNFRSF1B, TNFRSF4, TNFRSF8, TNIP2, TNKS, TNN, TNNI1, TNPO3, TNRC18, TNRC6A, TNRC6B, TNS2, TNS4, TOLLIP, TOM1L2, TOMM40, TOR4A, TOX, TOX4, TP53I11, TP53INP1, TPPP, TRABD, TRAF1, TRAK2, TRARG1, TRIM29, TRIM58, TRIM59, TRIM62, TRIM65, TRMT2B, TSKU, TSPAN16, TSPAN18, TSPAN31, TSPAN33, TSPAN9, TSPEAR, TSPYL4, TSTD2, TTBK1, TTYH3, TUBA8, TULP4, TXNL4B, UBA52, UBE2G2, UBE2K, UBE2M, UBE2NL, UBE4A, UBR4, UBTD1, UBXN6, UGDH, ULK1, ULK3, UNC13A, UNC13D, UNK, UNKL, UQCC1, USE1, USF2, USP11, USP20, USP5, USP6, UTP11, VAMP2, VANGL1, VASH1, VASP, VAT1, VCL, VENTX, VGF, VIPR2, VPS13C, VPS37D, VPS8, VSIR, VSTM2L, VSTM4, VSX2, VWA1, WBP2, WDR1, WDR37, WDR5, WDR7, WDR86, WNK2, WNK3, WNT3A, WNT4, WSCD1, WTIP, WWC3, WWP2, XPNPEP2, XPO6, XRRA1, XXYLT1, YIF1B, YPEL3, ZBTB22, ZBTB4, ZBTB45, ZBTB46, ZBTB7A, ZBTB7B, ZC3H18, ZC3H3, ZCCHC24, ZCCHC3, ZDHHC12, ZDHHC7, ZDHHC8, ZFAND3, ZFP3, ZFP30, ZFPM1, ZFR2, ZIC2, ZNF19, ZNF2, ZNF219, ZNF250, ZNF264, ZNF275, ZNF324B, ZNF331, ZNF345, ZNF385A, ZNF395, ZNF490, ZNF512B, ZNF516, ZNF543, ZNF562, ZNF579, ZNF598, ZNF609, ZNF618, ZNF628, ZNF652, ZNF653, ZNF662, ZNF671, ZNF687, ZNF696, ZNF697, ZNF70, ZNF710, ZNF777, ZNF784, ZNF785, ZNF787, ZNF793, ZSWIM7, ZYX
Column: 41419_2017_80_MOESM9_ESM.xlsx-Foglio1-miR-663
Caption: ≥1.5 fold by gene arrays upon miR-663 depletion (Fig. 4a, b and Tables S2, **S3**)  Table S3

Paper: PMC5833438
